Source: Rummagene, which extracts columns of genes from supplementary tables. Genes are given as human symbols even where the study used another organism, and not in the table's order.

Genes (21): ABL1, ACTN4, AKT1, AKT2, AKT3, ALK, ARAF, ARID1A, ARID2, ATM, AXIN1, AXL, BAP1, BARD1, BCL2L11, BRAF, CCND1, CD274, CDK4, CDKN2A, CHEK2
Column: 41598_2019_56883_MOESM1_ESM.docx-1-For_somatic_mutations_and_copy_number_alterations
Caption: and 2 mg/kg, respectively, of 5-aza-dC for four weeks (Fig. 1D, and Supplementary Fig. **1A**)  Supplementary Information

Genes (24): CREBBP, CRKL, CTNNB1, CUL3, DDR2, EGFR, ENO1, EP300, ERBB2, ERBB3, ERBB4, ESR1, EZH2, FBXW7, FGFR1, FGFR2, FGFR3, FGFR4, FLT3, GNA11, GNAQ, GNAS, HRAS, IDH1
Column: 41598_2019_56883_MOESM1_ESM.docx-1-For_somatic_mutations_and_copy_number_alterations_1
Caption: and 2 mg/kg, respectively, of 5-aza-dC for four weeks (Fig. 1D, and Supplementary Fig. **1A**)  Supplementary Information

Genes (22): IDH2, IGF1R, IGF2, IL7R, JAK1, JAK2, JAK3, KDM6A, KEAP1, KIT, KRAS, MAP2K1, MAP2K2, MAP2K4, MAP3K1, MAP3K4, MDM2, MDM4, MET, MTOR, MYC, MYCN
Column: 41598_2019_56883_MOESM1_ESM.docx-1-For_somatic_mutations_and_copy_number_alterations_2
Caption: and 2 mg/kg, respectively, of 5-aza-dC for four weeks (Fig. 1D, and Supplementary Fig. **1A**)  Supplementary Information

Genes (23): NF1, NFE2L2, NOTCH1, NOTCH2, NOTCH3, NRAS, NRG1, NT5C2, NTRK1, NTRK2, NTRK3, PALB2, PBRM1, PDGFRA, PDGFRB, PIK3CA, PIK3R1, PIK3R2, POLD1, POLE, PRKCI, PTCH1, RAC1
Column: 41598_2019_56883_MOESM1_ESM.docx-1-For_somatic_mutations_and_copy_number_alterations_3
Caption: and 2 mg/kg, respectively, of 5-aza-dC for four weeks (Fig. 1D, and Supplementary Fig. **1A**)  Supplementary Information

Genes (14): RAC2, RAD51C, RAF1, RHOA, ROS1, SETBP1, SETD2, SMAD4, SMARCA4, SMARCB1, SMO, STAT3, STK11, VHL
Column: 41598_2019_56883_MOESM1_ESM.docx-1-Unnamed_4
Caption: and 2 mg/kg, respectively, of 5-aza-dC for four weeks (Fig. 1D, and Supplementary Fig. **1A**)  Supplementary Information

Genes (12): AKT2, ALK, BRAF, ERBB4, FGFR2, FGFR3, NRG1, NTRK1, NTRK2, PDGFRA, RET, ROS1
Column: 41598_2019_56883_MOESM1_ESM.docx-1-For_fusions
Caption: and 2 mg/kg, respectively, of 5-aza-dC for four weeks (Fig. 1D, and Supplementary Fig. **1A**)  Supplementary Information

Genes (19): CLDN11, CYBA, DSP, EFNB2, EPSTI1, FBXO6, FMN2, FNDC1, GCHFR, GMPR, HSPA2, IRS2, MBP, NETO2, PLTP, PPL, PRSS23, SH2D4A, TLE4
Column: 41598_2019_56883_MOESM1_ESM.docx-3-Gene_symbol
Caption: and 2 mg/kg, respectively, of 5-aza-dC for four weeks (Fig. 1D, and Supplementary Fig. **1A**)  Supplementary Information

Paper: PMC6937291
